Paper: PMC11058776
Source: Rummagene, which extracts columns of genes from supplementary tables. Genes are given as human symbols even where the study used another organism, and not in the table's order.

Column: 41421_2024_662_MOESM1_ESM.pdf-0-Gene_refGene
Genes (27): AGAP1 AMIGO1 ASH1L C1orf159 CD244 CHD5 CLIC4 EPCAM F3 HHAT HSPG2 KIRREL1 LAPTM5 LCK LOC107984956 LRRC7 LRRC71 MAP3K20 MXRA8 PRLH RASSF5 RNF144A SEMA4F SEPTIN2 STAM2 TXNIP YIPF4

Column: 41421_2024_662_MOESM1_ESM.pdf-2-LAPTM5
Genes (9): AMIGO1 ASH1L F3 LAPTM5 LCK LOC107984956 LRRC7 LRRC71 TXNIP

Column: 41421_2024_662_MOESM1_ESM.pdf-7-LOC101926959
Genes (5): AGAP1 MAP3K20 PRLH SEPTIN2 STAM2

Column: 41421_2024_662_MOESM1_ESM.pdf-11-Unnamed_7
Genes (29): ACVR2B ANKRD17 ATXN1 BMP3 BRPF3 BTBD9 CCDC28A COL9A1 EIF4E3 FGFRL1 FNIP2 GRIK2 LCORL MDN1 MIX23 NMU NUP153 PEX6 PSMB1 QDPR RICTOR RUBCN SCFD2 SRSF3 STXBP5L TAF8 TLX3 USF3 ZNF639

Column: 41421_2024_662_MOESM1_ESM.pdf-12-LOC112267992
Genes (39): AEBP2 ANP32B CD36 CD5 COX8A ENTPD4 FBXO10 GVQW3 HDHD3 HSPA12A KIAA1549L KRT8 MELK MTCH2 NKAIN3 OAF OR8K5 PDSS1 PHYH PIP4P2 PLEKHA5 PRKCQ PSMC3 SCN4B SFXN4 SLC25A37 SNX19 SNX30 SORL1 SPOCK2 SQLE TCP11L1 THAP12 USH1C VPS50 VWA5A WEE1 YME1L1 ZNF425

Column: 41421_2024_662_MOESM1_ESM.pdf-13-Unnamed_7
Genes (32): ALPK2 ARID3A CALCOCO2 CCDC38 CD70 CHMP1A CTRB2 DET1 FECH GSE1 KLHL25 LINGO3 LYZ MUC16 MUC8 MYBBP1A OR11H4 OR1M1 OXA1L PARP4 PSPC1 RNF152 SLC51B SLCO3A1 STRA6 STXBP2 TMCO5A VPS53 XPO6 ZFR2 ZMYM2 ZNF469

Column: 41421_2024_662_MOESM1_ESM.pdf-14-GTPBP3
Genes (29): ALDH16A1 EFCAB8 IGSF23 JOSD1 MAP3K7CL MGAT3 MYH9 NAPB NUMBL NUP62 PABPC1L2B PGK1 PRRG1 PXMP4 RPL3 SH3BGRL SIGLEC8 SLC25A5 SULT4A1 TAF9B TPTE UBA1 UBA52 WFDC10B ZFX ZNF527 ZNF569 ZNF607 ZNF836

Column: 41421_2024_662_MOESM1_ESM.pdf-19-Gene
Genes (6): GCG INS NKX6-1 PDX1 SST TBP
